Paper: PMC12785518
Gene lists read by software from the paper's tables and supplementary files (Rummagene). Names were converted to human gene symbols, whatever the organism studied; row order is not kept.

Column: ijms-27-00068.nxml-Table_1-Genes
Genes (5): APC, FGFR1, NOTCH1, SMO, TP53
